Source: Rummagene, which extracts columns of genes from supplementary tables. Genes are given as human symbols even where the study used another organism, and not in the table's order.

Genes (15): COMT, LAMP1, THRB, ALDOB, CBS, GSTM1, FMO3, APOA5, ANXA2, ALDH2, PON1, FAS, APOE, GCKR, IRS1
Column: v1.xml-Table_2-Diseases_Classes

Genes (15): APOA5, CBS, FMO3, PON3, ANXA5, GSTM1, FAS, RENBP, ALDH2, LMAN1, PON1, GNAI2, COMT, IRS1, APOE
Column: v1.xml-Table_2-Unnamed_1

Genes (13): ANXA5, PON1, FAS, APOE, MGST1, IRS1, ALDH2, DPP4, APOA5, LMAN1, THRB, GSTM1, ADK
Column: v1.xml-Table_2-Unnamed_3

Genes (6): GSTM1, BHMT2, RAB3A, CBS, TSC2, IRS1
Column: v1.xml-Table_2-Unnamed_5

Genes (14): PIGR, APOE, PGK1, ALDH2, IRS1, COMT, MGST1, GSTM1, CBS, PON1, FMO3, MYH11, APOA5, FAS
Column: v1.xml-Table_2-Unnamed_6

Genes (11): APOE, LMAN1, APOA5, COMT, GSTM1, CBS, ALDH2, MEP1A, FAS, PON3, PON1
Column: v1.xml-Table_2-Unnamed_7

Genes (7): APOE, APOA5, GSTM1, COMT, PON1, CBS, IRS1
Column: v1.xml-Table_2-Unnamed_8

Paper: PMC2696236
